Paper: PMC6384253
Gene lists read by software from the paper's tables and supplementary files (Rummagene). Names were converted to human gene symbols, whatever the organism studied; row order is not kept.

Column: fgene-10-00074.nxml--gene
Caption: them using the MendelScan approach (Koboldt et al., 2014). The results are summarized in **Table 5**  Scores of the family separation analysisMAPKAP1POTEDLVRN–CIPCLOC102724207ADAMTS1UBXN4HYDINCOL4A4RHPN2RPL32P3ARHGAP44ICOSLG
Genes (12): ADAMTS1, ARHGAP44, CIPC, COL4A4, HYDIN, ICOSLG, LOC102724207, LVRN, MAPKAP1, POTED, RHPN2, UBXN4
